Source: Rummagene, which extracts columns of genes from supplementary tables. Genes are given as human symbols even where the study used another organism, and not in the table's order.

Genes (220): ABCC1 ABCG2 ABRA ACHE ACTA1 ACTC1 ADAM17 AGTR1 AHR AKT1 ALOX5 ALOX5AP ALPL AR ARAF ARF1 ASPSCR1 AURKA AURKB BCL2 BMP1 BMP10 BRAF BRD4 C5AR1 CA1 CA2 CA9 CAMK2A CAV3 CAVIN4 CCNA1 CCNA2 CCNB1 CCNE1 CCR5 CDC25A CDK1 CDK2 CDK3 CENPE CHEK1 CHEK2 CHRM3 CHUK CKMT2 CRK CRKL CSAG1 CSF1R CTDSP2 CTSB CTSC CTSD CTSF CTSK CTSL CXCR2 CYP17A1 CYP19A1 DNAAF6 DNMT3A DRD1 DYRK1A DYRK1B EDN1 EGFR EP300 ERBB2 ESR1 ESR2 EWSR1 F10 F2 FAP FAU FES FGF4 FGR FKBP1A FLT3 FOS FOSB FUS GLI1 GLI2 GRK2 GRM4 GRM5 GSK3B HDAC1 HDAC2 HMOX1 HRAS HRH1 HSD11B1 HSD17B1 HSD17B2 HSP90AA1 ID1 IDO1 IKBKB IKBKG IMPDH2 ITGB1 KIT KLHL41 KRAS KRT19 LMAN1 LYN MAF MAFA MAFB MAFF MAFG MAFK MAP2K1 MCL1 MDM2 MELK MET MMP13 MMP14 MMP2 MMP8 MOS MPO MYBPC3 MYH2 MYH4 MYH6 MYH7 MYL1 MYL12A MYL2 MYL3 MYLK2 MYO18B MYOZ2 MYPN NEB NEURL2 NFE2L2 NOS2 NR1H4 NR1I2 NR3C1 NR3C2 OS9 OXTR P2RX7 PARP1 PDE4B PDK1 PGR PIK3CA PIK3CB PIN1 PPARA PPARD PPARG PROX1 PSEN1 PSEN2 PTGES PTGS1 PTGS2 PTHLH PTK2B RAF1 RGS4 ROCK1 ROCK2 RPS6KB1 S1PR3 SAGE1 SERPINE1 SKI SOAT1 SPHK1 SRC SRD5A1 SRD5A2 SS18 SS18L1 SS18L2 SSX1 SSX2 SSX2B SSX2IP SSX3 SSX4 SSX4B SSX5 SSX7 STAT3 SYK SYNE1 TACR1 TCAP TERT TGFBR1 THRA TIMP4 TLR4 TLR9 TNF TNNI3 TNNT2 TOP1 TOP2A TPM1 TRPC1 TRPV1 TTN TYR WEE1 XIRP1 YES1
Column: 41598_2023_36687_MOESM1_ESM.xlsx-Sheet2-Supplementary_Table_S1_The_270_targets_associated_with_active_ingredients
Caption: targets of each candidate component were predicted using the SwissTarget Prediction database (Supplementary Table **S1**)  Supplementary Tables

Genes (12): AKT1 AR EGFR EP300 ERBB2 ESR1 HSP90AA1 MDM2 PTGS2 STAT3 TLR4 TNF
Column: 41598_2023_Article_36687.nxml--Target; 41598_2023_Article_36687.pdf-5-Target
Caption: the PPI network. According to the visualization, the PPI network included 141 nodes and 1**2**  Descriptions of the PPI network hub genesAKT1TNFSTAT3EGFRHSP90AA1ESR1EP300ERBB2PTGS2MDM2TLR4AR

Paper: PMC10264376
